Paper: PMC10046946
Gene lists read by software from the paper's tables and supplementary files (Rummagene). Names were converted to human gene symbols, whatever the organism studied; row order is not kept.

Column: cimb-45-00117.nxml--Protein
Caption: performed using snapshots of the MD trajectory. Known inhibitors were used as reference structures (**Table 6**)  Calculated binding affinities of the studied and reference structures for their receptorsv.d.w.ABLTRKCVEGFR1VEGFR2BRAFERBB2ERBB4
Genes (6): FLT1, NTRK3, BRAF, KDR, ERBB4, ERBB2
